Source: Rummagene, which extracts columns of genes from supplementary tables. Genes are given as human symbols even where the study used another organism, and not in the table's order.

Genes (86): CKB, TNS4, PIDD1, FAT1, RARB, TSPAN5, ATP10D, SAMD4A, RPL22L1, GALNT15, ARMC9, MED15, ALPK2, LRRC49, COA1, NF2, FGF2, CFLAR, NEDD4L, MYO1E, GLI2, PDLIM1, KIRREL1, EEF1G, SEC14L1, VGLL3, ARID5B, NT5E, PIGV, MICAL2, TSPAN14, RASA2, COL8A1, ADAMTSL4, TGFBI, MTHFD1L, GNA14, ITGA3, CUEDC1, CDCP1, CBARP, SH2B3, MGLL, FZD2, KHDC4, DUSP1, SLC20A2, NCKAP5, NABP1, RAD18, GLIS3, ARHGAP18, PRAG1, PFDN1, MB21D2, CLIC4, LRRC17, NRP2, SMAD3, PDGFC, PDE1C, DLC1, EPHA2, FOXL1, DDAH1, DCBLD1, DCAF5, PGRMC2, PRKAG2, MACF1, STK40, VGLL4, LATS2, CD28, ARK2N, DCBLD2, GLS, SOCS3, DDX47, RUSC2, SPARC, LRTM1, CXXC5, PALLD, VCL, KCNA4
Column: mmc2.pdf-2-LAMB1
Caption: Multimedia component 2

Genes (81): CARD10, AXL, FLAD1, TES, PHLDA1, BIVM-ERCC5, PAPPA, MCFD2, CCNL1, FEM1B, DBN1, PXN, IER5, CDC42EP3, HRH1, PLEKHG2, YWHAG, CYTIP, C11orf91, TRIM55, CCBE1, NFKBIZ, LMNA, ABL1, LASP1, LIMA1, PXDN, MXRA7, FERMT2, BCAR1, APH1B, DLC1, NRG1, JUN, ATXN1, BBS12, SH3RF2, WNT5A, ZFHX3, SEC24D, ABL2, SLC4A7, DYSF, PLEC, NUAK1, PTPN1, NUAK2, IRF2BP2, AMIGO2, ADAM19, RASA3, RAD51B, RECQL5, ASAP2, TLE4, CDC50B, BACH1, C12orf75, RTN4, NEDD9, CCDC190, RRAS2, DCLK2, PRSS23, IMP3, TSHZ3, WDR75, HIPK2, FSTL1, FOXP1, CD44, H4C5, RCAN1, DYNC1H1, TIPARP, BCL9L, LURAP1L, CCN1, GHITM, GALNT2, PHLDA3
Column: mmc2.pdf-3-ALCAM
Caption: Multimedia component 2

Genes (79): EAPP, PHACTR1, MRPS22, HAPSTR1, ADAMTS20, DGKI, HERC4, KLF7, CIC, AHDC1, CBX5, CLTC, GRAMD2A, SPTBN1, DNMBP, ANO6, UTS2B, BAG3, GPRC5A, HEXIM1, NNMT, ARSJ, KANK1, PLCB3, LAMC1, CLCF1, ZSWIM6, RAPH1, RND3, TOM1L2, KLF6, COA3, DKK3, TRIM8, PRPF18, DAD1, DAP, MYEOV, TRIM41, PTPRQ, FILIP1L, TSPAN5, MYL12B, EDN1, TNFRSF11B, ZFP36L1, TNFRSF1A, HSD17B1, ABHD12, DOCK5, ITPRID2, LRRFIP2, TNRC18, ARHGEF28, PFKP, RTN4, GLI2, LAYN, ZBED11, LOX, HOXC4, NR2F2, SETD5, ATP2A2, SKI, TRAPPC3, LRRFIP1, MAPK11, GADD45B, CDH24, TGFBR2, GIPC2, COL4A1, TNIP1, GJC1, DSTN, DVL2, FAM50B, HSPG2
Column: mmc2.pdf-4-NACC1
Caption: Multimedia component 2

Genes (92): PLEKHA2, MAPKAP1, RUNX2, CPEB2, TMEM217, FMNL2, SULT1C4, ENO3, COL1A2, PDCD6IP, ETV6, NUFIP1, FOXD1, GNAI2, RAI1, SDC4, EPG5, FOXK1, UAP1, PLCB4, LSM4, ADAMTSL1, CRYBA1, C2CD3, C12orf57, SKIDA1, SOWAHB, PHGR1, GRAMD2B, KCNMA1, RUNX1, MMP14, CEP170, PACS1, PDLIM5, AFF3, IFFO1, PIEZO1, GPBAR1, TRIO, TENT4B, DLGAP4, ACLY, WWTR1, ARSJ, FRMD6, ARHGAP17, PMAIP1, HHAT, MYO9B, CDKN2B, SOCS1, FMN1, ZBTB17, MBP, DST, PDLIM2, ARHGAP22, LRTM1, PIP5K1A, IGSF23, NPLOC4, PHLDB2, GJA1, WNT2B, PLK3, ARHGEF17, ME3, ANKRD28, ATP2B4, NHSL3, IGF2BP1, ZDHHC16, CITED2, SEC31A, TPM4, ZNF598, HIVEP2, GMPR2, APOLD1, ENC1, SCARB1, TSC22D2, SNAI2, BBS10, AGAP3, ZDHHC7, PPFIBP1, CELF1, MLPH, CREB1, COL8A1
Column: mmc2.pdf-5-LINC01085
Caption: Multimedia component 2

Genes (85): BICC1, TMEM212, ATP2C1, NBN, PAGR1, RALA, FTL, TOP2B, KCMF1, ZNF462, MMP24OS, CDK17, MAP4, TXNIP, PTX3, RERE, ALDH4A1, SDCCAG8, HAS3, NGF, KCNJ15, GALNT10, PDE4B, RARA, ZC3H7B, KCTD10, HIPK2, TIGD6, DNAJB12, PRSS53, UQCC6, SNX14, NAV1, TM4SF4, RBPJ, PALMD, PPP1CB, KIFC3, RHOF, EGFR, KCNE4, FGD6, DUSP5, PEX26, ZIC2, ARPC1B, MSL1, MET, PDGFC, ACTG1, GBE1, CSNK1E, GASK1B, SFXN5, KRR1, VPS53, ADAM12, NDUFS8, PTGFRN, PFKFB3, S100A3, ZDHHC17, ATOX1, PRSS23, JTB, MAP4K4, TEAD1, SMAD6, PLAU, BTD, CEP63, EFNB2, PLS3, TBC1D2B, MAML3, GLIS1, ARHGAP29, COPB1, RIN2, PDE1C, RUNX2, NDUFV2, TGIF1, ANPEP, ADD1
Column: mmc2.pdf-6-UBE2H
Caption: Multimedia component 2

Genes (93): PPP4C, SLAIN2, ITPRID2, PRR16, S100A14, CMSS1, DUSP10, FUBP1, PLEKHO2, BBC3, CDCA4, KRTAP4-11, TRAF6, IRS1, BMP1, SASH1, RGMB, PHLDB2, NMT1, ZNF580, DSE, COL13A1, PDCD1LG2, FAM133B, GADD45B, DOCK10, MTHFD1L, PSG5, AJUBA, TMEM39B, AP2M1, GLIPR1, C1orf116, CTTNBP2NL, ZC3H4, EDIL3, PDGFRB, CREB3L1, COL5A1, TPM1, FOXD1, EIF4G1, FGF20, HDAC7, TUBB6, SSR3, RNF217, ARF4, DRAM1, CCDC121, LEPROT, HIC1, VEGFC, TCF7L2, EVA1A, RTKN2, PYROXD1, BNC2, H2BC3, RGS3, NRXN3, EIF2AK4, SMG9, KLF9, COMMD7, LTBP2, TMEM135, DAPK3, MGAT1, SHC3, SPP2, BASP1, RBM39, SGK1, TNS3, PLEKHO1, ZHX3, FBXL14, EID3, ZIC4, KCNH3, FEM1C, COPZ2, RHOBTB1, NEDD9, ARL4C, IQGAP1, ZBTB38, ZCCHC8, MYO1B, PRRC2B, ATP5MGL, HTR1D
Column: mmc2.pdf-7-STEAP3-AS1
Caption: Multimedia component 2

Genes (86): ENO1, MMP16, ID3, ZNF516, TTC31, ARHGAP29, ATXN2, ROS1, SLC4A7, TPM1, CCND1, SIM1, PHLDB1, PDCD1LG2, STAT3, ADGRG6, GIPC1, CHIC2, PTK2, ELK3, NREP, MAFF, CDKN2A, INHBA, BDH1, UGDH, REXO1, SPC24, SUGCT, AOX1, SH2D4A, WEE1, PCSK7, MAP3K14, LOC728392, PICALM, TENT5B, BDNF, CD36, ITGB3, NBPF8, LETM2, ASPH, EDIL3, ITSN1, CUBN, CDC42SE1, PPRC1, WDR25, DST, MAPK8IP3, SGIP1, CCNY, TMEM156, ZNF217, IKBKB, DPYSL2, PTPA, MTCL2, FBLIM1, IGF2BP2, MRPL24, ENTPD7, UTP11, ZNF385A, XPO6, NRG1, CDR2, MIER1, RCC1, PLXNA2, PEX14, COL1A2, SERINC3, CDV3, PGRMC2, KDM6B, MICALL1, EXOSC7, ALDH8A1, PTPRJ, NOP53, TUBA1C, NRIP1, SORT1, BAHCC1
Column: mmc2.pdf-8-DENND2A
Caption: Multimedia component 2

Genes (86): NAV2, CTNND1, HNRNPC, RRAS2, MOB1B, ZNF436, MXRA8, PIM1, CILK1, MTAP, NFYC, NTN4, NFX1, PSPH, NUMA1, CAST, MALSU1, DENND2B, DOT1L, GLRX, RMND1, CENPT, SRSF3, RPL27, NAA20, SMIM14, GAP43, TFPI, PANX1, SNX25, C11orf98, ISX, ZNF143, ESYT2, H4C8, ZNF513, YWHAZ, CPA1, RIN1, ETV6, MEIS2, PRPF18, RASSF10, RIPOR1, VDAC2, VEZF1, TKT, TTYH3, OXTR, BLK, FBN1, OSBPL9, ADGRB3, HSP90AB1, GDF15, PDCD6IP, RPL23A, VAMP3, ATP1B1, HNRNPU, TM4SF4, MNT, MYOCD, UGT2B7, TAF10, ENAH, C12orf75, TGFBR2, ATXN10, LMCD1, TAGLN2, KLF12, AMOTL1, FBXW11, RREB1, TNS1, DEAF1, FOXL1, RFFL, CCDC12, NR1H3, TRIB1, CD63, RASSF1, GFRA1, EDN1
Column: mmc2.pdf-9-MT1E
Caption: Multimedia component 2

Genes (89): ATF7IP, MSN, FLNB, TRAF3IP2, KIAA1217, NCOR2, DEPP1, TENM3, FNDC9, CNOT12, PLK2, SNU13, COTL1, B3GNT5, TOMM40, AGPAT4, TMEM150A, ADD3, STAM, JARID2, RIPK2, DNAJB4, BCL6, CAP1, PSG1, TCF7L2, DUSP5, DCTN2, SYNC, SYT14, ATF4, KRR1, ZFP36L1, FRS2, CHST3, YWHAQ, MDM2, MRPL14, SERTAD1, SLC39A13, NFKBIA, PPM1H, PPP3R1, PALLD, C1orf198, ADTRP, TSHZ3, SSB, PDE4DIP, ARHGEF12, PNRC2, FMN2, ACKR4, ZZZ3, SLC7A1, H4C11, SPSB2, PFDN1, PRICKLE2, ABHD5, SPIN1, WAC, NAA25, NREP, LTBP1, GABRB1, MOCOS, GPR135, ITGB1BP1, AKIP1, EMP1, DGKI, DTYMK, TENM2, FOXO3, HIVEP2, OCIAD2, JADE1, STC2, NDRG2, ZNF608, DOCK10, ACTR2, SLC8A1, GNB1, CABLES1, ABCC4, JUNB, SLC25A37
Column: mmc2.pdf-10-MIR3651
Caption: Multimedia component 2

Genes (91): LAPTM4A, ATOH8, PHLDB2, CNN2, AK5, LRRC41, HDGFL1, ME3, USP4, ST6GAL2, SLC7A4, NT5C1B, RAD23B, SQOR, PLIN2, HNRNPA2B1, PPP2R1B, CCNH, C1GALT1, TMSB10, SESN2, SMAD4, LYRM1, ELOB, FHL1, TM4SF1, LEMD2, ENOSF1, PTPN12, KCNIP1, UQCC1, TNFRSF6B, BMPER, SACS, NOL4L, MTSS2, NSMAF, NTM, MICAL2, CPED1, MARCKS, ZNF212, MCFD2, INSYN2B, PISD, DOCK2, PXT1, MYPN, C9orf50, SZRD1, DIXDC1, MAMDC2, CEP295NL, LTBP2, DOP1B, PLEKHG3, PARVA, IPCEF1, MAN2A1, SMAD7, F2RL1, PHF12, DNAJC14, TP53BP2, POU2F2, CHAC1, CLP1, PAPPA, CCN2, EXOSC9, KLC1, TMEM237, SLC9A9, DKK1, ETNPPL, UBE2D3, CDC25B, RAB2B, APPL2, TAB2, SEC14L2, FST, TRIM32, ICE1, TCIM, UBE2H, MCTS2, P4HB, EHD1, BCAR1, STK38L
Column: mmc2.pdf-11-SLC25A25
Caption: Multimedia component 2

Genes (93): ZCCHC3, GLIS3, CAPZA1, NMNAT3, SDC1, LAMA5, BIRC3, ABHD2, RUBCN, CCDC97, HK1, FOXP1, C12orf76, PYGB, FABP6, GZF1, C1orf35, ABLIM3, ARHGAP18, DUT, GJD4, ANK3, DSTYK, ANKRD40, UGP2, RNF216, PACSIN2, FLYWCH2, MITF, RAD18, MAT2A, PUS7L, S100A10, ZSCAN20, LHFPL2, EEF1A1, RAF1, ANXA1, HNF1B, VTN, ABCA1, LRIG3, NT5C2, NFE2L3, RAB26, MECOM, RSRP1, PCNX1, TBC1D22A, INHBA, ZFP36L2, TNPO2, PLPP4, HMGN4, CAPRIN1, INPP4B, IRGQ, ARFGAP3, MBNL2, USP10, RGS3, CTIF, SFR1, MAPK1IP1L, AZIN1, BIRC2, UBAP1, FLOT1, FHOD1, CAPZB, CLIP4, ADGRF1, SCAND1, CARHSP1, ARHGAP1, PHACTR4, KIRREL3, DYNLT1, ZBTB20, APBB2, TRAK1, QTMAN, EIF4E, DCLK3, IER3, SRRT, TACSTD2, PTCD2, USP3, NACC2, NKX2-6, RPS11, FBLN1
Column: mmc2.pdf-13-MIR3124
Caption: Multimedia component 2

Genes (89): GOT2, UPK1B, STAMBP, BCL7B, RPL37A, ARHGAP23, GSAP, KRTAP4-7, IL15, OSTC, BAG4, ARL6IP5, TFAM, AKR1E2, DBP, INO80C, ZBTB2, TPCN1, THRAP3, PLEKHH3, EPSTI1, GNA12, RBMS2, SH3GL1, UBE2J2, RABGGTB, HNRNPF, OR5B17, CFL2, HNRNPL, SVIL, CAV2, EPS15L1, RNF19A, CLDN23, FGF5, SEC11A, MYC, ST3GAL1, PCDHGC5, TMEM14B, GJA1, SLC15A4, SEC22B, ZNF552, KRCC1, ARMC5, INF2, ZNF608, CLMP, AVL9, ZZZ3, FLNA, ACO1, NTPCR, THBS1, PHF13, NCEH1, GLRX2, FBN1, SIPA1L1, SERPINE2, NMT2, BYSL, ARIH1, MEAK7, CD82, HS3ST3A1, DAGLB, TMX3, TMEM167B, CST3, CHSY1, B4GALT5, TBX3, PPIF, STMN1, IST1, MAGI3, ACSL3, CDH2, SQSTM1, FAM89B, SP3, LZTS2, LYST, GALK1, FMN2, CYC1
Column: mmc2.pdf-14-THOC6
Caption: Multimedia component 2

Genes (77): BICD1, GCNT4, ARL4C, ETS1, LSM3, RSPRY1, KLF6, WWTR1, KRT19, KCNJ15, ARHGAP35, PADI2, GADD45A, COL4A1, TPM1, FOXP1, MYCT1, NRP1, DST, WDFY2, MYOF, ASXL1, ADAM17, SERPINE1, BCL10, TNFSF10, TNFSF8, GCN1, SHB, ACTN4, ERRFI1, SMURF2, ZMYND8, MTCL1, LPP, CORO1C, SOCS3, ACTN1, ITGB1, MTHFD1L, ST8SIA6, TSPYL1, STARD13, MYH9, NAV1, NTM, SMAD3, CRIM1, APBB2, SPCS3, CCDC80, FIBP, DUSP4, GSK3B, SIGLEC15, FLOT1, FTH1, COL11A1, EXT1, CALD1, BCAR3, RAI14, TRIO, CGB7, FNDC3B, LUZP1, ASB5, RPL22L1, ATOX1, SMAD7, PAPPA, TRAM2, RARB, CAV1, FN1, PTPN14, PRPF18
Column: mmc2.pdf-15-IRAK2
Caption: Multimedia component 2

Genes (87): NUAK2, TEAD1, TMEM212, TNIP1, ARHGAP18, UBASH3B, KIRREL1, S100A2, BCL9L, GSK3A, PLEC, SYNJ2, MED15, RASA3, DDAH1, NUDT6, PDGFC, GLI2, CDC42EP3, PADI1, RUSC2, TSPAN14, MACF1, NIBAN2, MLPH, SAMD4A, TNFSF18, MOK, LMNA, CFLAR, EPHA2, TMEM184B, SPTBN1, CUEDC1, ENO2, ADAM9, CXCL8, HIPK2, HOXC6, ZFHX3, FLNB, FBN1, CAPN2, CXXC5, H4C5, LRTM1, C11orf91, SH2B3, MB21D2, CBARP, DCBLD2, FOSB, LASP1, DAB2, VXN, KCTD4, MICAL2, EEF1G, ATXN1, ITGA3, DLC1, MGLL, ANXA2, FAT1, PALM2AKAP2, KLF7, ASAP2, FOXL1, MTHFD1L, SEMA3C, LIMS1, LIF, FLAD1, ADAMTS6, IRF2BP2, NR2F2, NT5E, CDH2, NEK6, SACK1C, COL5A1, SH3BP4, COA1, NDST1, NRP2, PIDD1, SSH1
Column: mmc2.pdf-16-TGFBI
Caption: Multimedia component 2

Genes (80): NEK8, LURAP1L, NF2, CLIC4, UCK2, NHSL3, LAMB1, SH3RF1, AGAP3, HRH1, C12orf75, RAD18, FMN1, MACF1, CALM2, TIPARP, DUSP1, CDCP1, MXRA7, PHGR1, PHLDA3, VCL, MYO1E, DNMBP, DLC1, LHFPL2, PALLD, ARID5B, YWHAG, ABLIM3, IRAK2, SH3RF2, NCKAP5, NABP1, DCBLD1, SOCS1, KLF6, FZD2, NACC1, IFFO1, MYOCD, TNS4, TRIM8, ZMIZ1, ARNT2, BCAR1, BBS12, ID3, PLXNA2, ALCAM, TGFBR2, STPG4, PFDN1, PLEKHG2, STK40, CCNL1, NUAK1, MYSM1, NEDD4L, WNT5A, CD44, FSTL1, DCAF5, SNX33, PGRMC2, CLEC2L, MAPK11, IRF2BPL, ITGA11, RTN4, LAMC1, HSD17B1, DBN1, FOXK1, PLCB3, KCNA4, FHL2, ZFP36L1, PHLDA1, ABL1
Column: mmc2.pdf-17-LOC728730
Caption: Multimedia component 2

Genes (85): PLK3, RND3, ATP8B1, WTAP, TNS2, GALNT2, CCN1, TRIM55, GJA1, ENO3, COL1A2, PLCB4, ATP10D, SNAI2, DSTN, ADAMTSL4, LRRFIP1, APH1B, TNRC18, MYEOV, ATP2B4, ELK3, SEC24D, COA3, PTK2, PTPN1, FRMD6, GNA14, IFFO2, DUSP6, PRRX1, SERPINE2, CEP170, CAPZB, PKM, ZBTB17, GPBAR1, TRIO, SLC20A2, HIVEP3, SKI, GHITM, UTS2B, ACIN1, CDC42EP2, IGF2BP1, VGLL3, HIVEP2, ARID1A, TNS1, JADE1, DVL2, RECQL5, DCLK2, DPYSL2, CLCF1, GALNT15, ETV6, AMIGO2, F2RL1, AFF3, RAD51B, DAD1, SDCCAG8, TRAPPC3, KCNMA1, CDIN1, RAI1, RCAN1, SKIDA1, PDLIM2, ME3, VGLL4, LYRM1, ADAMTS12, SIPA1L3, LATS2, CYTIP, IER5, STC2, ZBED11, ITPRID2, ZNF598, LIMA1, ARHGEF17
Column: mmc2.pdf-18-CUBN
Caption: Multimedia component 2

Genes (84): DOCK5, TGIF1, TNFRSF1A, NGF, ENC1, PAGR1, SETD5, ATP2A2, WDR75, CCDC190, HIC1, HIP1R, ADAM19, CDH13, SEC14L1, PMAIP1, LSM4, GIPC2, HAPSTR1, TMEM170B, UACA, CDKN2B, CLIC5, NNMT, IL1A, GLS, KRR1, CDC42EP3, U2AF2, BACH1, SCHIP1, LOX, GLIS1, RTN4, HSPG2, EVC, NCOR2, TUBB6, RARA, MMP14, PDLIM1, PXDN, SLC4A7, LRTM1, FERMT2, MEIS2, H2BC3, DLGAP4, MAML3, RRAS2, CDK17, MYL12B, ARHGEF28, GNAI2, BAG3, TSHZ3, SLC25A37, COL16A1, NFKBIZ, SAE1, DKK3, TPM4, SOWAHB, MAP4K4, LTBP1, MBNL2, PPFIBP1, HDAC7, LRRC17, KDM6B, POU2F2, SMAD7, RUNX1, FAM50B, PFKP, HEXIM1, NFKBIA, RALA, JTB, CLMP, MT1E, AP2M1, ZNF462, ZBTB38
Column: mmc2.pdf-19-FBLIM1
Caption: Multimedia component 2

Genes (88): NDUFS8, NEDD9, ARHGAP17, LFNG, PPP4C, MYLK, SFXN5, BLK, BMP1, TENT4B, CEP63, PCDHGC5, NTM, ZNF217, VEGFC, LTBP2, TSPAN5, TMEM217, CELF1, BASP1, PACS1, HOXD3, FNDC9, LUZP1, FTH1, MAPKAP1, ARHGAP22, FTL, RHOF, DLD, ANPEP, CREB3L1, STAT3, COL8A1, FBXL18, GBE1, TKT, ITGB3, EMP1, RIN1, FOXD1, CCDC81, ST3GAL1, ARMC9, KLF9, UTP11, LDHA, ZIC2, ZSWIM6, SLC34A3, DUT, RNF152, CD28, SASH1, COTL1, LMCD1, SPACDR, ITGAV, CCND1, SIPA1L3, KCTD10, TGM2, RGS3, MLXIP, KCNMA1, PPP1CB, BMPER, PRICKLE2, BNC2, TOM1L2, NOL4L, PLS3, PLXND1, YAP1, LTBP4, MRPL24, TOP2B, AMOTL1, TMEM156, PPRC1, ZIC1, NPLOC4, GMPR2, JUNB, ALPK2, MET, DST, EIF4G1
Column: mmc2.pdf-20-PRPF18
Caption: Multimedia component 2

Genes (87): ATF4, RERE, CLTC, SEC31A, SMG9, BBC3, KRR1, COL6A2, GLRX, LRIG3, CA9, MTAP, DGKI, SGIP1, PLEKHA2, CSNK1A1, KRT80, NDUFV2, BTD, PTPA, NR1D1, GHSR, EGFR, TBC1D1, SPP2, COL13A1, FOXL1, DDX47, WDR25, CDC42SE1, LAMA5, KLF16, HSP90AB1, MRPS22, SHC3, TAGLN2, TBC1D2B, ZC3H7B, FOXD1, FEM1B, PDGFRB, TGFBR2, CNOT12, DENND2A, BMF, SDC4, CDC42EP1, DUSP5, CAB39, RASSF4, PLAU, GADD45B, PRDM8, PDLIM5, TXNIP, PALM2AKAP2, SLC39A14, GPR176, TMSB10, ACTG1, EDIL3, CDKN2A, HERC4, ETNPPL, DYNC1H1, SERPINH1, TCF7L2, SSR3, ZDHHC17, RUNX2, RAI14, PHLDB1, GIPC1, PRSS23, FILIP1L, ATP5MGL, ZSCAN20, ZNF219, ITGA2, NR2F2, NRG1, AHDC1, FMNL2, PTX3, DSE, GLIS3, ARSJ
Column: mmc2.pdf-21-RGMB
Caption: Multimedia component 2

Genes (95): ARHGAP1, FGF20, UBE2H, ENO1, NAV2, TPCN1, PNRC2, ABCC4, CDIN1, SLC6A6, PPM1J, PFKFB3, CDC50B, PANX1, ADAMTSL1, YWHAZ, DOCK2, CSF2, DAPK3, EID3, H4C11, ARHGEF2, TRAF3IP2, AZIN1, ST6GAL2, CENPT, ACTR3, PKNOX2, SNX6, CXCL1, PGRMC2, GALNT10, PDCD6IP, SGK1, CTTNBP2NL, PHACTR1, MXRA8, EGLN1, ARSJ, SEC14L2, RBM39, ATG7, CDCA4, NR1H3, PIEZO1, GSAP, ZNF436, ESYT2, EHD1, GADD45B, PTP4A2, FHOD1, H4C8, SERTAD1, PACSIN2, APBB2, GASK1B, MAP3K14, GFPT2, LTBP3, ETV6, DLX2, MSN, CCDC97, RNF217, ARK2N, KANK1, DOT1L, TENT5B, PRR16, DOCK10, CSRNP1, CHSY1, COL1A2, PCSK7, TIGD6, PRSS23, VAMP3, ATOH8, SOCS5, LAYN, GPRC5A, FGD6, MNT, CAP1, ANKRD28, PICALM, MDM2, NBPF8, PIGV, FLNB, INHBA, RASSF1, LUZP1, NAV1
Column: mmc2.pdf-22-MEIS1-AS2
Caption: Multimedia component 2

Genes (92): TNFRSF6B, CLP1, RPL37A, FEZF2, RND3, ZNF608, FABP6, MALSU1, SH3BP2, SFR1, UBP1, DNAJB12, PSPH, IRAG1, UGDH, C1orf198, LETM2, CDV3, ADD3, PLK2, UBE2D3, RPL27, BICC1, RHOBTB1, TCIM, ARPC1B, RCC1, VEZF1, AJUBA, F3, PRAG1, STOML2, ADGRG6, MTHFD1L, TCF7L2, ITSN1, WEE1, SMIM14, ACLY, GDF15, TAF10, NRXN3, MEF2D, FOXP1, ZCCHC8, FOXL1, NMT1, DENND2B, MGAT1, CCN2, DIP2B, TCF4, PALMD, INHBA, ARHGAP24, PLEKHO2, C11orf98, IGF2BP3, RNF152, HAS3, RIN2, DNAJC14, PPM1H, INSYN2B, ZZZ3, NUFIP1, INF2, NOP53, DOK1, PPP2R1B, ARHGAP29, IQGAP1, DUSP7, MICAL2, MYO9B, PLIN2, ASPH, HMGA1, MEAK7, INO80C, CXCL2, DIXDC1, EDN1, FBXL14, BIVM-ERCC5, ANGPTL4, PTPN12, MCTS2, COMMD7, CDC50B, MYO1B, KCTD20
Column: mmc2.pdf-23-PHLDB2
Caption: Multimedia component 2

Genes (90): ELL, GLIPR1, FUBP1, ABL2, RNF121, ETS1, SNX25, R3HDM4, CTNND1, FEM1C, TM4SF4, LEMD2, ABCA1, GRIA1, TNPO2, HNRNPA2B1, SLC35D4, EVI5, AFF1, CWC15, SLAIN2, PRDX3, SULT1C4, MMP16, UGT2B7, CTIF, OSBPL9, MAP3K20, GTF2E1, MTMR2, PHF12, PDCD1LG2, RNF19B, JUP, FBLN1, BCAR1, ERP27, DRAM1, CITED4, CDC42EP4, BCAT1, BAZ2A, THBS1, MIER1, ARHGAP18, SEC22B, MGARP, CITED2, SQOR, RAB26, NEDD4, VDAC2, PARVA, HNF1B, RPL41, NCOR2, WDR90, TJP2, BCL6, PDE1C, CILK1, MARCKS, CD63, IGF2BP2, SLC39A13, CDR2, LZTS2, TNFRSF10D, TSPAN2, TMEM170B, SQSTM1, ENSA, ISX, C2CD2L, S100A10, TUBA1C, PHF13, PLAAT3, SYT14, ZFP36L2, MTAP, ST8SIA6, PCYT2, RIPK2, ZNF460, ADAM12, LRRFIP2, DDX10, SUGCT, AGBL5
Column: mmc2.pdf-24-MIR3620
Caption: Multimedia component 2

Genes (83): DEAF1, AXL, ZCCHC3, EDN1, ZMIZ1, TMTC3, RNF145, CYC1, STAM, CPA1, TTYH3, VGLL4, NAA20, PIM1, NTMT1, PEX26, LPIN3, ZFP36L1, MAP4K4, TLE1, SMOX, RFTN1, TBC1D22A, CEBPD, SERINC3, ARMC5, PDLIM5, NBN, FOXD1, EPG5, ATF7IP, AOX1, IL6, EVA1A, FLRT2, SPC24, PHLDB2, DUSP4, TOMM7, SESN2, TMEM92, HK1, MRPL53, PDE4DIP, SH3GL1, NUAK1, SNX17, SGIP1, PLEKHH3, HOXB1, LIMK2, CLIP4, HNF1B, MCFD2, KCMF1, ORAI3, MTCL2, NAA25, ATP2C1, PYDC2, ZDHHC7, VMA12, DAP, KCNH3, DYSF, MAPKBP1, PRRC2B, E2F7, RGS1, RFFL, SIGLEC15, RNF181, FEM1C, TNFRSF11B, TP53BP2, ELOB, TFPI, CTPS1, BDH1, TMEM190, EEF1A1, CBX5, SPHK1
Column: mmc2.pdf-25-LOC101928731
Caption: Multimedia component 2

Genes (88): RRAS, SHISA2, LTBP2, RAB31, PYGB, CDH20, CST3, PDE1C, VCAN, NSMAF, TNS1, PKNOX2, MACF1, C1orf105, UBE2V1, LRRC8D, NACC2, JAK1, IER3, SEC11A, STK38L, EFNB2, DKK1, HMGN4, BDH1, COPB1, RPL22L1, COMT, LTBP1, DGKI, DDIT4, NARS2, CTDSP2, HEG1, RREB1, FLNC, TSC22D2, PCNX1, PSMB7, SLC25A25, ECE1, ATRIP, DUSP10, AGPAT4, PDCD6IP, KRTAP4-11, PPIF, GPX4, EXOC2, FIZ1, NCOA7, GASK1B, SIM2, ARHGEF10L, NEK7, CAV2, OXTR, ZNF212, CDH2, NKX2-6, MSL2, CHD9, MRPL15, OPA3, B3GNT5, LGALS1, CRYBA1, MTHFS, BYSL, ANKRD40, MYL6, BTBD9, EED, ACTR2, TRIM32, LRIG3, NT5C1B, COL6A3, HNRNPL, IQCJ-SCHIP1, RNF152, PTPRM, KCTD16, FLOT1, CCDC12, RPS11, SPATS2L, SPOCD1
Column: mmc2.pdf-27-ADTRP
Caption: Multimedia component 2

Genes (74): HNRNPF, SKIDA1, H2AC8, INSM2, ZNF608, MAB21L2, RHOA, MVK, MAP6, ITPRID2, FAM222A, SARDH, SLC17A5, CHRNB4, WDR25, DBH, VOPP1, EPAS1, CLIP4, TCF4, GSE1, PRCD, RFTN1, MAML3, CLPB, RPL35, PPP2R5C, RIMBP2, CEP44, PRKG1, USP3, BMPR1B, H4C11, ICA1, EFNA5, DCLK1, CACNA2D1, DUSP5, NR2F1, GATA3, CARHSP1, H2AC4, ELAVL4, MGST2, CDC42EP3, UNC5C, NBEA, FAP, PHOX2B, CDK5RAP3, TSPAN18, TMEM18, NCOR2, TTC8, MYT1L, EYA1, PPIF, CEMIP2, PIK3R1, APPL2, KLF7, MEIS2, CDH11, TAOK3, EOMES, LRGUK, TWIST1, LAPTM4A, MOCOS, SLC10A4, RGMB, S100A11, GJA1, FYN
Column: mmc2.pdf-28-LOC100129534
Caption: Multimedia component 2

Genes (78): PCDH1, NPRL2, GAP43, MCFD2, MAB21L1, SHF, PXDN, GMPR, PCDHGC5, GOLT1A, H4C9, SYT1, GAL, AUTS2, CEP164, CYRIA, TUB, KCNQ2, NRP2, IRF2BP2, NXPH1, ASIC4, TSHZ3, CDK6, USH2A, CHD9, STPG4, MEIS2, LMO1, RUNX1T1, ZNF608, CACNA2D1, GPAM, DACH1, FAM163A, DLG1, CYB561, COLEC11, ALK, PHOX2A, CORO1C, CHRNA7, HDAC9, DNAJB12, LMX1B, SGIP1, PRDM11, TOX, MSI2, TCF4, ZIC5, CBFA2T2, HAND1, RBMS3, PRSS12, PGAP1, ZFHX3, NFIB, DNAJB8, SPSB4, TBX4, ICA1, RAMP1, VEGFD, ATF7IP, TMEM100, AP1G2, NDUFAF2, FLRT1, CYTH1, PDZRN3, CCND1, CHRNA3, SCHIP1, CNTN1, DPYSL3, LRRC23, LRRN2
Column: mmc2.pdf-29-IRF2BPL
Caption: Multimedia component 2

Genes (80): PSAT1, TCF4, PBX3, CADM1, LRCH1, SORBS2, CD63, MAB21L2, ARVCF, DUSP4, CBLB, BMP7, RIT2, C9orf72, ST3GAL4, SULF2, IL7, MCC, ZNF217, TFAP2B, PCM1, CHGA, HMBOX1, VSTM2A, IGSF9B, RXRA, CDKN1B, CDC42SE1, EML4, KIF21A, RIN1, ALCAM, CHD2, ACVRL1, TSPAN9, ZNF536, RPL41, ZNF704, IGF2BP3, DHFR2, NYAP2, DCLK1, RALGDS, FADS2, ARL4D, PCDHAC2, NARS2, RBMS3, GRK3, RNF150, TOX2, SIX3, KCNH2, CDC42EP4, ANK2, IER5, KHK, CHN1, LIN28B, RBFOX2, SOX11, MAZ, TMEM156, ASB6, TUBA1C, IGFBP2, BORA, CDON, CCDC33, ICA1, DPAGT1, RARA, TACC2, CLIP4, GSE1, PTCH1, TOB1, CALM2, MXRA7, EIPR1
Column: mmc2.pdf-30-STMN2
Caption: Multimedia component 2

Genes (82): SYNPO, STMN2, VLDLR, CBX5, CCDC182, AQP6, PARD3B, UNC5A, ETAA1, GARNL3, BMPR1B, EIF4A3, NRSN1, SYNPO2, JUNB, LDB1, IFTAP, RNASEH2B, CSRNP3, SRC, MYO18B, ARHGAP11A, SAMD4A, SATB1, CDK6, HAAO, CLPB, DGKB, CCDC190, GNA14, CPEB2, ENTREP3, LRRTM2, AGER, IGFBPL1, CLASP2, TLE4, KRR1, PBX3, HOXD3, TAFA5, IER2, CYB561D2, LRCH1, DIRAS3, EML6, SSBP2, MAML3, EFNA5, NHLH2, CREB3L4, DACH1, EFNB2, FGGY, SGIP1, DCLK1, CALM2, OTULINL, UBASH3B, SORBS2, MRM1, RAG2, DNAJC6, MMD, TRAF3IP2, PHLDA1, LYN, TWIST1, DCTD, PIK3R1, GRIK2, SCOC, LYZL1, BARHL1, CDKN2C, ARHGAP23, NDRG4, KDM4B, NPY, ANK3, CEP164, PSAP
Column: mmc2.pdf-31-NAMA
Caption: Multimedia component 2

Genes (81): XRCC5, CTNNA1, SKA2, TDG, HS6ST1, CHGA, ACY1, BRD2, SYN3, GPRIN3, SYT1, H2BC17, ZMAT4, FOXN3, SRRM4, CAMKMT, EML6, CCSER2, TRAPPC12, MAB21L1, MARCKS, TOX, GAB2, VLDLR, SLC18A1, MTA2, RBFOX2, EEIG1, CRYBA2, ATP2C1, DLG2, CYRIA, ZNF804A, DDR2, TUBB2B, BDH1, HDAC9, DACH1, C14orf132, TNRC18, METTL9, DPH3, GAP43, MMP28, RTL5, ADGRB3, FKBP5, SERINC5, PTMS, PRR23E, DDIT4, BMPR1B, MRPL24, ECE1, H2AC25, EYA1, IL7, KCNH8, PBX3, PRKCA, CDC25B, BCL11A, SMARCA2, FAM163B, FUT9, TMEM163, ANK3, SQOR, HSP90AB1, ATP9A, ZNF536, THAP2, MTCL3, BAZ2A, SKP2, FMN1, SYNGAP1, MSI2, SH2D6, KIF26A, SUGCT
Column: mmc2.pdf-32-BUB3
Caption: Multimedia component 2

Genes (65): VAMP3, CARTPT, CHGA, CDK5RAP3, EPAS1, SCHIP1, FAM163B, DPYSL3, ELAVL4, NRSN1, ICA1, WDR25, ANK2, ZMIZ1, TCF4, UMAD1, SSBP2, HAND1, PELO, LRGUK, FAM163A, PLXNA2, MGST2, SLC6A15, PDZRN3, RFC3, CXXC5, CCDC60, PROX1, ZNF704, TMEM132D, ARAP3, CACNA2D1, CCDC190, UNC5C, PBX3, KCNH1, PLEKHA6, IL7, MAT2B, ETV1, FAM167A, EFNA5, CELF4, LMX1B, THSD7A, STPG4, DPP6, MYH15, NCOR2, PKHD1, ZNF608, OSBPL3, TLX3, XYLT1, DLK1, ROBO2, PHOX2A, SSBP3, PPP2R5C, SPOCK1, RIMBP2, ST18, RAPGEF2, RSU1
Column: mmc2.pdf-33-AKAP13
Caption: Multimedia component 2

Genes (62): ELAVL4, CDK6, SREBF1, BUD13, MCC, SGIP1, HSPB8, CCDC33, SYBU, ICE1, PPP1R12B, MGAT5, SRRM4, LMO1, ADORA2A, HDAC9, SYNPO, PHC2, DMAC1, ASIC4, DACH1, ICOS, TOB1, SCG2, RFTN1, NEFL, KIF26B, POC5, PIK3CG, CHD7, TMEM163, HHAT, STMN2, DNAJB8, CCDC182, SRGAP1, NOX3, SUGCT, PAG1, C14orf132, SOBP, GPR22, C2CD4A, IER5, RGS4, VSTM2L, SLC18A1, CAAP1, BPNT2, MTCL1, CHRNB4, CREB1, ADD3, SYNPO2, INSM2, LRRTM2, NOL4L, RARA, TOX, BMPR1B, MAB21L2, GAP43
Column: mmc2.pdf-34-RAPGEF4
Caption: Multimedia component 2

Genes (71): DPP6, SLCO4C1, FLRT1, ASAP2, RNF150, MAML3, DLC1, TFAP2B, NRROS, SQOR, RAPGEF2, SYT1, MYO18B, TOX, TMEM132D, PRKCE, CCDC85C, ABTB2, GNG2, CLIP4, GALNT17, RHOU, GLCCI1, DCLK2, NBEA, AOPEP, RAG2, SSH2, CHRNA3, EIPR1, DOCK4, ZNF608, KDM4C, PKIA, DAPK1, MED27, DIRAS2, CYTH1, FBP1, GAP43, XYLT1, CACNG4, GNA14, DPT, CADM2, PTGIR, MTSS2, PLXNA2, NSMAF, KIF26B, BDH1, CNKSR3, UNC5A, KCNJ2, ATP6AP2, SACK1D, GSE1, PDE4B, C8orf48, NDFIP1, KCNH2, CIROZ, RPH3A, CEP295NL, PKN2, FGL1, CDC42EP4, DMRTB1, PHOX2B, NFIB, SEMA6A
Column: mmc2.pdf-35-KDM4C
Caption: Multimedia component 2

Genes (79): RAMP1, KIAA0040, NMNAT3, DPP6, ARK2C, AKAP13, MVK, BCL11A, ZBTB7C, FBXW12, HSPB8, LIMCH1, TSPAN18, HSD17B12, NRSN1, PNOC, NEUROD6, HOXC4, CFAP20DC, CLIP4, BORA, EYA1, ASPN, AVPR1B, NPTX2, GALNT6, PIK3R1, PRCD, TTC8, KRT19, NDFIP1, MLN, TLE4, RBP1, ADAMTS9, DACH1, KLF9, DHRS3, CSTF2T, EFR3A, TMEM220, MEIS2, NKX6-3, RAPGEF4, TEAD1, SIPA1L2, TEX26, PXDNL, CADM1, DNAJB12, VSTM2A, STRA8, TRIO, KCNQ2, DEPTOR, OPRM1, DST, PLXNA2, ARL4D, LPAR1, LINGO1, FGF1, RGS3, MBNL2, LRRN3, INSM1, ADAM12, CAMK4, GPR176, ZNF704, ISL1, AGTPBP1, AUTS2, RPA3, GNAI1, RBFOX2, PSAT1, STARD13, AP1G2
Column: mmc2.pdf-36-PXDNL
Caption: Multimedia component 2

Genes (74): SCG2, KCNK9, SYT2, DCN, ITGA1, THADA, PRR16, SH2D4A, NOMO2, NXPH1, CCR7, EML6, NOCT, DENND1B, HSP90AB1, PTPN20, LRRC63, ZSWIM6, DLG1, TTYH3, CRCP, FYN, KIF18B, DDX18, FAM114A2, SORCS1, GFRA1, DAP, RGMB, TRIM8, SRFBP1, CEP44, ADCYAP1R1, ZNF395, PCDH7, CAMK4, LRCH1, IRF2BPL, EFNA5, H4C5, ALDH1A3, DCLK1, KCNB1, DCX, TRIL, TRAK1, TSHZ3, CFAP20DC, SMG6, PEAR1, RALGDS, SLC22A4, GARNL3, ZPLD1, SYN3, MBL2, VAV2, FBP2, CBFA2T2, CDC42EP3, RBMS1, SCOC, PELO, ALCAM, RUNX1T1, GAPVD1, PCDHAC2, PSMB5, CIC, GPR22, SGIP1, SKP2, NEFM, ANXA1
Column: mmc2.pdf-37-LINC00222
Caption: Multimedia component 2

Genes (80): KRTAP19-8, CLSTN2, RNF152, EBAG9, MYT1, PLEKHM3, DUSP6, NDRG4, SV2C, NOS1, ACOT11, KCNIP1, PLCB3, STMN2, LRP8, NEUROD4, HIVEP2, PSME3IP1, MCFD2, GPR84, LRRC55, PRRT4, PBX3, QDPR, CMKLR1, GAP43, ABTB1, C1orf21, TMEM115, HOXD8, GAL, SHB, HSD17B12, CHGB, GOT2, DPP6, FAM13A, SYNE3, DCLK1, SMAD2, SRRM4, PPP6R3, HHAT, PCDHGC5, TTC8, ST6GALNAC5, TRIO, ECE1, RBFOX2, APCDD1L, AFF1, SLC13A1, TUB, PYGO2, SMAD9, NOL8, TDRD15, RGS7, GPR139, RGS9, SH2D6, WASF2, MPHOSPH6, REEP3, MAP2, ICOS, NREP, SYT7, NDRG1, XYLT1, PRR16, CXCR4, LCP1, ZBTB18, DENND1B, CFAP95, NEBL, NEFM, DST, ETV1
Column: mmc2.pdf-38-SFSWAP
Caption: Multimedia component 2

Paper: PMC10311050 (part 1 of 3)
